Paper: PMC7131892 (part 119 of 222)
Gene lists read by software from the paper's tables and supplementary files (Rummagene). Names were converted to human gene symbols, whatever the organism studied; row order is not kept.

Column: NIHMS1554664-supplement-Sup_DataSet_4.xlsx-GO_MDD_FB-Unnamed_361
Genes (6): ALX3, ATXN1L, FRMD5, PGP, RIMS2, SMTN

Column: NIHMS1554664-supplement-Sup_DataSet_4.xlsx-GO_MDD_FB-Unnamed_362
Genes (6): ADRA2C, IRX5, NODAL, PIRT, PLA2G6, TLN2

Column: NIHMS1554664-supplement-Sup_DataSet_4.xlsx-GO_MDD_FB-Unnamed_363
Genes (6): APOBR, ETV5, KCNJ12, KLF11, MMP14, SCN4B

Column: NIHMS1554664-supplement-Sup_DataSet_4.xlsx-GO_MDD_FB-Unnamed_364
Genes (6): CHRM5, FZD1, GBA1, PLA2G6, SELENOP, SNTB1

Column: NIHMS1554664-supplement-Sup_DataSet_4.xlsx-GO_MDD_FB-Unnamed_365
Genes (6): BSG, DGAT1, ETS2, KCNG2, PDE4B, SHANK3

Column: NIHMS1554664-supplement-Sup_DataSet_4.xlsx-GO_MDD_FB-Unnamed_366
Genes (6): DCANP1, DRD1, GNB2, GPR35, INPP5J, WDR19

Column: NIHMS1554664-supplement-Sup_DataSet_4.xlsx-GO_MDD_FB-Unnamed_367
Genes (6): NPY2R, PIGP, PTPN11, SKI, SYNPO2, TIFAB

Column: NIHMS1554664-supplement-Sup_DataSet_4.xlsx-GO_MDD_FB-Unnamed_368
Genes (6): DUSP2, IRS2, KMT2B, NRXN1, PPP1CA, SCN10A

Column: NIHMS1554664-supplement-Sup_DataSet_4.xlsx-GO_MDD_FB-Unnamed_369
Genes (5): CORO1B, GRHL3, PIP5K1C, STAC3, TH

Column: NIHMS1554664-supplement-Sup_DataSet_4.xlsx-GO_MDD_FB-Unnamed_370
Genes (5): CFL1, GPAT2, KCNE1, PRKG1, RNF207

Column: NIHMS1554664-supplement-Sup_DataSet_4.xlsx-GO_MDD_FB-Unnamed_371
Genes (5): GSX2, INSIG1, RPL38, TRDN, WNT9B

Column: NIHMS1554664-supplement-Sup_DataSet_4.xlsx-GO_MDD_FB-Unnamed_372
Genes (5): ABR, DAG1, FGF3, P2RX2, SSTR2

Column: NIHMS1554664-supplement-Sup_DataSet_4.xlsx-GO_MDD_FB-Unnamed_373
Genes (5): AGMO, ARHGAP35, CLCN1, OXTR, PTPRM

Column: NIHMS1554664-supplement-Sup_DataSet_4.xlsx-GO_MDD_FB-Unnamed_374
Genes (5): CHRM2, ITGB2, MYBPC1, PEAK1, PLA2G4E

Column: NIHMS1554664-supplement-Sup_DataSet_4.xlsx-GO_MDD_FB-Unnamed_375
Genes (5): ADIPOQ, CSPG4, FOXH1, PLA2G2A, RYR1

Column: NIHMS1554664-supplement-Sup_DataSet_4.xlsx-GO_MDD_FB-Unnamed_376
Genes (5): ATP2A1, DVL3, F2R, JUP, PLSCR1

Column: NIHMS1554664-supplement-Sup_DataSet_4.xlsx-GO_MDD_FB-Unnamed_377
Genes (5): ITGA5, MYL6B, RPL4, UTS2R, ZP3

Column: NIHMS1554664-supplement-Sup_DataSet_4.xlsx-GO_MDD_FB-Unnamed_378
Genes (5): CACNA1H, DSG4, LRP5, NEUROG1, PLA2G2E

Column: NIHMS1554664-supplement-Sup_DataSet_4.xlsx-GO_MDD_FB-Unnamed_379
Genes (5): CAV3, DES, LIPI, SULF2, TAL1

Column: NIHMS1554664-supplement-Sup_DataSet_4.xlsx-GO_MDD_FB-Unnamed_380
Genes (5): CADM2, HDAC2, KCNB2, THEM5, WNT4

Column: NIHMS1554664-supplement-Sup_DataSet_4.xlsx-GO_MDD_FB-Unnamed_381
Genes (5): BAIAP2, PIK3R4, SLC8A1, TRPV1, ZNF281

Column: NIHMS1554664-supplement-Sup_DataSet_4.xlsx-GO_MDD_FB-Unnamed_382
Genes (5): ABAT, CHRNG, GK2, VANGL2, YES1

Column: NIHMS1554664-supplement-Sup_DataSet_4.xlsx-GO_MDD_FB-Unnamed_383
Genes (5): ADA, FLVCR1, NKX2-5, PGAP1, RHOG

Column: NIHMS1554664-supplement-Sup_DataSet_4.xlsx-GO_MDD_FB-Unnamed_384
Genes (5): ANXA6, CD151, CTNNA3, NEUROD1, SRC

Column: NIHMS1554664-supplement-Sup_DataSet_4.xlsx-GO_MDD_FB-Unnamed_385
Genes (5): FRZB, GRIN2A, MYH6, NECTIN3, SLC22A4

Column: NIHMS1554664-supplement-Sup_DataSet_4.xlsx-GO_MDD_FB-Unnamed_386
Genes (5): EN1, FITM2, FLII, FOXL2, MB

Column: NIHMS1554664-supplement-Sup_DataSet_4.xlsx-GO_MDD_FB-Unnamed_387
Genes (5): BBS5, FABP12, MYL4, PLEC, SCN5A

Column: NIHMS1554664-supplement-Sup_DataSet_4.xlsx-GO_MDD_FB-Unnamed_388
Genes (5): ASPH, CALR, FZD5, PDGFA, SMTN

Column: NIHMS1554664-supplement-Sup_DataSet_4.xlsx-GO_MDD_FB-Unnamed_389
Genes (5): CDC42EP4, HIPK1, NCMAP, PIGN, TPM2

Column: NIHMS1554664-supplement-Sup_DataSet_4.xlsx-GO_MDD_FB-Unnamed_390
Genes (5): CDH5, FAR1, PDE4B, PLN, POGLUT1

Column: NIHMS1554664-supplement-Sup_DataSet_4.xlsx-GO_MDD_FB-Unnamed_391
Genes (5): FZD2, GPAA1, IHH, NPY2R, RYR2

Column: NIHMS1554664-supplement-Sup_DataSet_4.xlsx-GO_MDD_FB-Unnamed_392
Genes (5): CALM1, EOMES, PLCG2, SCN10A, SCRIB

Column: NIHMS1554664-supplement-Sup_DataSet_4.xlsx-GO_MDD_FB-Unnamed_393
Genes (5): INPP5F, OXTR, PRKG1, RCSD1, TGFBR2

Column: NIHMS1554664-supplement-Sup_DataSet_4.xlsx-GO_MDD_FB-Unnamed_394
Genes (5): CLASP2, INPP5B, MTOR, NPM1, TRDN

Column: NIHMS1554664-supplement-Sup_DataSet_4.xlsx-GO_MDD_FB-Unnamed_395
Genes (5): ADGRB1, CCK, CLRN1, FABP9, INPP5F

Column: NIHMS1554664-supplement-Sup_DataSet_4.xlsx-GO_MDD_FB-Unnamed_396
Genes (5): CNEP1R1, HESX1, LRRK2, NOS1AP, TIGIT

Column: NIHMS1554664-supplement-Sup_DataSet_4.xlsx-GO_MDD_FB-Unnamed_397
Genes (5): CHUK, IFT122, RELN, SACM1L, SYNM

Column: NIHMS1554664-supplement-Sup_DataSet_4.xlsx-GO_MDD_FB-Unnamed_398
Genes (5): FES, GSTM2, LCAT, OTOP1, RYR1

Column: NIHMS1554664-supplement-Sup_DataSet_4.xlsx-GO_MDD_FB-Unnamed_399
Genes (5): CACNA1H, CADM1, CPNE1, INTU, LTB4R

Column: NIHMS1554664-supplement-Sup_DataSet_4.xlsx-GO_MDD_FB-Unnamed_400
Genes (5): ANG, CTNNA3, HRH1, ITGA1, PITX2

Column: NIHMS1554664-supplement-Sup_DataSet_4.xlsx-GO_MDD_FB-Unnamed_401
Genes (5): FHL3, HAND2, MYL5, PLIN5, TRPV1

Column: NIHMS1554664-supplement-Sup_DataSet_4.xlsx-GO_MDD_FB-Unnamed_402
Genes (5): ACTG1, ADA, ITGA2, MYBPHL, STARD10

Column: NIHMS1554664-supplement-Sup_DataSet_4.xlsx-GO_MDD_FB-Unnamed_403
Genes (5): ANXA6, EFNA5, GPX1, HSBP1, NIPBL

Column: NIHMS1554664-supplement-Sup_DataSet_4.xlsx-GO_MDD_FB-Unnamed_404
Genes (5): APOC2, CITED2, KLHL41, SLC22A5, UBOX5

Column: NIHMS1554664-supplement-Sup_DataSet_4.xlsx-GO_MDD_FB-Unnamed_405
Genes (5): DCANP1, FLRT2, KCNMB2, TBXT, TLR9

Column: NIHMS1554664-supplement-Sup_DataSet_4.xlsx-GO_MDD_FB-Unnamed_406
Genes (5): LMLN, MYH6, PI4KA, TBX20, TIFAB

Column: NIHMS1554664-supplement-Sup_DataSet_4.xlsx-GO_MDD_FB-Unnamed_407
Genes (5): AVPR1B, MYH4, P4HB, PLA2G4B, SP8

Column: NIHMS1554664-supplement-Sup_DataSet_4.xlsx-GO_MDD_AB-intersection
Genes (124): ADSS2, ALS2, ANK1, ANKIB1, ANLN, AP2B1, ARHGAP33, AVP, BAD, BAZ1B, CACNA1G, CALCR, CASR, CD44, CEACAM1, CELF2, CELSR3, CEP350, CFLAR, CHMP4B, COX10, CPS1, CREBBP, CRLF1, CRTAM, CRY1, CUL7, CYP51A1, DBNDD1, DECR1, DNAH1, DVL2, EHD3, EIF5, ERCC1, FAS, FBXL3, FGF8, FGR, FKBP4, FNIP2, FOXJ2, GABARAPL2, GCLC, GCLM, HOMER3, HOXA3, HSPA5, HYAL2, IL1B, IP6K2, ITGAL, JAG1, KCNQ1, KDM1A, KMT2E, KPNA6, KRIT1, LAP3, LPXN, MAPK8IP2, MARK4, MKS1, MLXIPL, MMP25, MNAT1, MRGBP, MTA3, MTHFD1, MTHFD2, NBN, NCKAP1, NDUFAB1, NFYA, NISCH, NR1H3, OR1I1, OR5F1, PAFAH1B1, PARK7, PAX6, PAX7, PHLPP2, PIK3C2A, PPP2R5A, PROM1, PTN, PTPRN, RAD52, RANBP3, RANBP9, RARB, RHOA, SARM1, SCN1B, SH2D2A, SIDT1, SLC1A3, SLC22A16, SLC24A1, SLC30A9, SLC44A1, SLC4A1, SLC9A3, SPAST, ST3GAL1, SYF2, SYNE2, SYT1, TAC1, TFAP2B, TFRC, TIMP2, TNFRSF12A, TRAPPC6A, TRPM5, UPF1, UPP2, UQCRC1, USH1C, VAMP3, VPS35, WNT16, ZMYND10

Column: NIHMS1554664-supplement-Sup_DataSet_4.xlsx-GO_MDD_AB-Unnamed_10
Genes (145): ABCC2, ACHE, ACP3, ADA2, AKAP8L, ANGEL1, ANLN, AP2B1, AP2S1, APAF1, APBA2, ARHGAP31, ATP2B4, AVP, BAD, BAIAP2L1, BBS4, CASP10, CBL, CD44, CD79A, CD79B, CEACAM1, CELF4, CEP68, CFLAR, CFTR, CHAT, CHMP3, CLEC16A, CPS1, CREBBP, CSNK2A1, CTDP1, CX3CL1, DCN, DDX11, DNAH8, DPEP1, DPM1, DSG2, EFHC1, EHD2, ENG, EP300, ERP44, F7, FHIP1B, FKBP4, FOLH1, FSTL3, GABRA1, GIPR, HDAC4, HDAC9, HECW1, HEXB, HOXB3, HYAL2, IFNGR1, IL36A, IPPK, ISL1, JAG1, JARID2, KCNH2, KDM1A, KIF2A, LHX2, LYPLA2, MAN2B2, MARK4, MAVS, MED24, MEF2C, MTFR1, NDE1, NPFFR2, NR1H3, NR1H4, OGDH, OR5F1, OR8K1, OXCT1, OXT, PAF1, PAFAH1B1, PARK7, PCM1, PGM3, PHF20, PKD1, POLA2, POLD1, POU2F2, PPP2R5B, PUM2, QPCT, RAB3A, RALA, RARB, RB1CC1, RCOR1, REST, RFX3, RHOA, RPS19, RTN4R, SARM1, SCN1B, SCN3A, SDCCAG8, SEMA3F, SEMA3G, SLC18A1, SLC1A3, SLC24A1, SLC25A24, SLC39A9, SLC44A1, SLC6A4, SPAST, STRA6, STXBP2, SYF2, SYT1, SYT10, TAC1, TAOK3, TCTA, TFAP2B, TGFB1, TGFBR3, TNFRSF1B, TRAPPC6A, UPF1, USH2A, VCAN, VDAC3, WFS1, WIZ, WWTR1, ZFYVE16, ZNF365, ZPR1

Column: NIHMS1554664-supplement-Sup_DataSet_4.xlsx-GO_MDD_AB-Unnamed_11
Genes (152): ABCC2, ACTB, ADSS2, ALS2, ANK1, AP2S1, AP3M2, APAF1, ASNS, B4GALT7, BABAM2, BAD, BBS4, BRCA1, BRINP1, CACNA2D2, CALCOCO1, CASP8, CCDC68, CCL26, CD4, CDC42, CDK14, CELF4, CELSR3, CFLAR, CHMP2A, CKAP2, CTDP1, CTTNBP2, CUL1, CX3CL1, CYP51A1, CYTH3, DLST, DNAH1, DRD2, DVL2, EGR2, EIF4G1, ELOVL5, ERCC1, ERI1, ERN2, FGF8, FOXO3, FUT8, FYN, GCLM, GNAI3, GOLGA5, GRIK2, GSK3B, GUCA1A, HDAC7, HIPK2, HRG, HSPA5, HSPH1, HYAL1, HYAL2, IGF1, IL36RN, IL4R, INPP1, JADE1, JAG1, JARID2, KDELR2, KDM7A, KMT2E, LMCD1, MAP4, MARK4, MCM10, MPV17, MRE11, MTHFD1, MYCBP2, NAA40, NALCN, NCALD, NEK2, NEK6, NIN, NINJ1, NR1H3, NR1H4, NSF, NXNL2, OR5M9, OR8K1, OXT, P2RX3, P2RX7, PAFAH1B1, PAX6, PIAS1, PIK3C3, PKD1, PKD2, PKP2, PLA2G10, POLQ, PPP1R12A, PPP2R3A, PTPMT1, PTPRC, PTPRJ, PXN, RAB11A, RABGAP1, RAD51, RCOR1, RERE, RFX3, RHOA, RIOK3, ROCK1, RPS19, SALL1, SCIN, SERPINB1, SLC18A1, SLC25A17, SLC25A24, SLC39A14, SLC7A8, SOX6, SPAG9, SPX, SRSF5, STARD7, STYK1, SUDS3, TAC1, TAOK3, TEKT3, TGFB1, TIMM10, TNFRSF9, TRHDE, TYMP, UFL1, UPP2, VCL, VPS35, WDR1, XBP1, ZC3H3, ZPBP, ZZZ3

Column: NIHMS1554664-supplement-Sup_DataSet_4.xlsx-GO_MDD_AB-Unnamed_12
Genes (155): ACHE, ACVRL1, AKT2, ALG1, AP1M1, ARID4A, ATP1A3, ATP5MC2, BBS4, BCAR1, BCLAF1, BID, CALCRL, CCDC124, CCP110, CD38, CD40, CD6, CDH1, CDK6, CEBPB, CHD5, CHMP1A, CHPF2, CIC, CNGA4, CORIN, CPS1, CROCC, CRYAB, CX3CL1, CYLD, DHODH, DLG1, DNM2, DONSON, DPP8, DPYSL2, DRD2, EGR2, EIF2B4, EPHA8, EPHB2, ERLEC1, ERRFI1, FBXL3, FBXW11, FBXW4, FOLR1, FOXO3, FSCN1, FYN, GNAI3, GSK3B, HAVCR2, HEXB, HMGXB4, HMMR, HOOK3, HSPA5, HTR2A, IBSP, IGF1, IGSF21, IKBKB, IL36B, IPO5, ITGA3, JADE2, JAK2, JARID2, KANSL3, KARS1, KDM1A, KDM4A, KDM5A, KDM7A, KXD1, LHX2, LPIN1, MGST1, MYOC, NCAPH, NDE1, NDST2, NDUFAF1, NLRP2, NPC1L1, NR1H3, NR1H4, NRCAM, NRXN1, OR5M9, OR8J3, OXT, P2RX3, PAFAH1B1, PALM, PALS1, PARK7, PAX7, PFKL, PIGQ, PKD1, PKD2, POLQ, PON1, PPARGC1A, PPM1G, PPP2R2C, PRKCG, PRSS22, PTPN3, PYCARD, RAB11FIP2, RAB27B, RALA, RASAL1, RBM24, RELT, RHOA, RTF2, RTN4R, SCIN, SCN4B, SEZ6, SIRT2, SLAIN2, SLC18A1, SLC25A17, SLC25A36, SLC30A3, SLC30A9, SLC9A1, SMO, STAU1, STMN4, STXBP2, SYNE2, SYNJ1, TACC3, TAOK2, TGFB1, TNFRSF1A, TP53BP1, TRAF3IP2, TRPC7, TRPM2, TXK, UCN, UFL1, VMP1, WDR1, ZFYVE16, ZNF365

Column: NIHMS1554664-supplement-Sup_DataSet_4.xlsx-GO_MDD_AB-Unnamed_13
Genes (157): ACTB, ACVRL1, ADAM15, ANLN, AP2B1, APOA5, ARAP2, ARID4B, ASB4, ATP1A2, ATP5IF1, AVP, BAIAP2L1, BAIAP3, BBS4, BCL3, CAPZB, CATSPERG, CD84, CDK6, CEACAM1, CHKB, CHMP4B, CLASP1, CLDN11, CNTNAP2, CRBN, CTDP1, CYBA, DAG1, DLG1, DNAH8, DNAH9, DNM1L, DONSON, DRC4, DRD2, E2F8, EED, EHD2, EHD3, EML2, EPHB1, EPHB2, FMO3, FOXO3, FUT8, GCLM, GNB5, HABP4, HDAC1, HDAC3, HDAC4, HEY1, HRH3, HSP90AB1, HSPA5, HTR2A, ICAM1, IFT56, IGF1, IL38, IMPDH2, IPO5, JAK3, JAKMIP1, JMJD6, KDM1A, LDB1, LRRK2, MAP3K13, MED17, MED24, MLXIPL, MPC1, MTSS2, MYOC, NAALAD2, NDUFAF1, NDUFS4, NFATC2, NFKB1, NGEF, NGFR, NLRP2, NR1H4, NSMAF, NUCB2, OPRD1, OR1Q1, OR5I1, P2RY6, P4HTM, PAF1, PALM, PARK7, PGLYRP3, PIBF1, PICALM, PIK3CG, PITX3, PKD2, PPAT, PPP2R5C, PRKAR1A, PRKAR2B, PRKCA, PROC, PTGS2, PTPRJ, PTPRN, RAD18, RANBP9, RBX1, RFC2, RHBDD2, RHEB, RHOA, RIGI, RTN4R, SCN1B, SCN3A, SCN5A, SLC22A2, SLC35D1, SLC35H1, SLC39A8, SLC6A4, SLC9A1, SMO, SNPH, SOX6, SPART, SPAST, SPR, SPTB, ST3GAL1, ST3GAL6, STMN4, TAF2, TARBP2, TAS2R5, TLX1, TNFRSF9, TP53BP1, TRAPPC3, TRIM32, TRPV4, UBA6, UFL1, UMPS, VDAC3, VPS25, VPS35, VPS4A, WDR62, ZFYVE19

Column: NIHMS1554664-supplement-Sup_DataSet_4.xlsx-GO_MDD_AB-Unnamed_14
Genes (151): ACP3, ACTB, ADCY3, AKAP9, AKR1B1, APOC3, ARSA, ATG5, ATP5IF1, ATP5MC2, BMP7, BRCA1, BRD1, CCL26, CCNT2, CD6, CDC14A, CDC42, CDH1, CEACAM1, CELF1, CEP43, CHRNB2, CKAP2, CSNK2A2, CYBA, CYLD, CYP24A1, DAPP1, DGAT2, DLST, DNAJB1, DNM2, DNMT3B, ELMO2, EPB41L2, EPS15, FANCC, FAP, FAS, FBXO31, FMO1, FOSB, FOXO3, GABARAPL2, GFAP, GHR, GIPR, GNAL, GRIK3, HEY1, HSPD1, IL1B, ING3, IP6K1, IQGAP1, JAK2, JARID2, KCNC4, KDELR1, KDM5A, KLC1, KMT2C, LPIN2, MACROD2, MITD1, MOCOS, MTA2, MTR, MUL1, MYDGF, NDEL1, NDUFS4, NFATC4, NPC1L1, NRP1, NRXN1, NTSR1, OPRD1, OPRM1, OR5I1, OR8I2, OXT, PACRG, PAF1, PAICS, PAX6, PCDH8, PCM1, PDP1, PHLDB1, PIK3C2A, PITX3, PKD2, PLA2G10, POLB, POMT2, PPP2CB, PRSS21, PSEN1, PTPN1, PTPRN, RAB27B, RAD51, RDH11, RHEB, RHOA, RPS24, RTN4R, RUFY3, RUNX3, SLC35A3, SLC5A5, SLC5A7, SLC6A4, SLC9A1, SLITRK5, SMO, SPAG16, SSH1, ST3GAL6, ST6GALNAC1, STC1, TAOK1, TBC1D22A, TBC1D30, TGFB1, THRAP3, TIMP2, TIPIN, TMEM106B, TNFRSF12A, TNFRSF1A, TNFSF13B, TNR, TP53BP1, TRPM2, TRPV4, UBR2, UBR5, UTRN, VPS18, VPS35, VPS37B, VPS4A, WDR1, WFS1, WIZ, ZFPM1, ZNF207, ZNF462

Column: NIHMS1554664-supplement-Sup_DataSet_4.xlsx-GO_MDD_AB-Unnamed_15
Genes (151): ACTB, ACTN1, ACVRL1, ANK2, AP1B1, APPL1, ATG5, ATP2C1, AVP, BAIAP2L1, BET1, BMAL1, CAPG, CARD10, CASP4, CBL, CCDC88C, CCNA2, CCSAP, CD40, CDC14B, CDC37, CELF1, CHKA, CHMP7, CLASP1, CLU, CNTNAP2, CRY2, CTTNBP2, CYBA, CYFIP2, CYP24A1, CYP46A1, DAG1, DDHD1, DDX11, DERL2, DLG1, DNAJC1, DNAL1, DRD2, DRD4, DSP, EEF1A2, EPB41L3, ERC1, EXTL3, F11, FARP2, FBXW4, FERMT2, FKBP1A, FLRT3, FYN, GNB1, GRIK2, HEY1, HMGCS1, HYAL1, IFT57, IL17A, IL1B, IL7, IP6K2, ISL1, JAG1, JAK2, KARS1, KCTD17, KDM2B, KEAP1, KIF12, LDB1, LRP2, LRP4, LRRC70, MARK4, MED24, MIER1, MTRR, MUS81, MYCN, MYLIP, NBN, NEUROG1, NFATC2, NGEF, NPR1, NPR3, NR1H4, OR5F1, OR8I2, OR8U1, PARK7, PICALM, PLK1, POLD1, PPAT, PPP2R1A, PRDM6, PRF1, PRKAR2A, PRKCH, PRLR, PTGIS, PTPN1, RANBP3, RHBDF1, RHOA, RIPOR1, RMDN3, RPA2, SIRT1, SLC25A19, SLC27A5, SLC35B1, SLC35H1, SLC39A1, SLC6A4, SLIT1, SMO, SNAI2, SNX16, SON, SOX6, SPART, SPAST, SSH1, ST6GAL1, ST6GALNAC1, STXBP3, SYNE2, TCF3, TFRC, TNFRSF1A, TNPO1, TRPM2, TUBG2, TUBGCP6, U2AF1L4, UBR3, USH1C, VCAN, VPS35, VPS36, XPO1, YIPF1, ZDHHC5, ZNF365, ZP2

Column: NIHMS1554664-supplement-Sup_DataSet_4.xlsx-GO_MDD_AB-Unnamed_16
Genes (146): ABCC11, ACTB, ACTN2, ACTR1A, ADARB1, ADCY4, ALKBH5, APOC1, B4GALT1, BBS4, BID, BLM, BMAL1, BMP6, CAPG, CBFB, CCL26, CCNK, CCP110, CDH1, CDON, CELSR3, CEMIP2, CENPQ, CHPT1, CNTROB, CRTC2, CTDNEP1, CTTNBP2, CYLD, CYP3A43, DDX11, DHODH, DNAH5, DNM1L, DNM2, DPCD, DRD2, EED, EPB41L1, FBXL15, FKTN, FXYD4, GART, GCKR, GCLM, GFAP, GGA2, GJA1, GLT8D1, GNAI2, GOLGA5, GSK3B, HAX1, HCN1, HMOX1, HNRNPR, HPX, HRG, HSPH1, HTR1B, IAPP, IGF1, IGFBP5, IL17F, IL2, IPO5, ISL1, JADE1, KALRN, KIF16B, LAMP3, LDB1, LRRK2, MED24, MEGF8, MEN1, MGAT4A, MMP15, MRPS10, MSMO1, MYCN, NEK4, NFAT5, NGFR, NR1H4, NR2E1, NSFL1C, NT5C2, NTSR1, OR4C11, OR5B2, OSM, OXT, PAX7, PCBD2, PDGFD, PFKL, PLEKHM2, PLK5, PNKD, POR, PPP1R12A, PPP2R5D, PRKCQ, PRKCZ, PSMB1, PTGS2, PVR, PXDN, RAD51C, RBBP4, RHOA, SCIN, SERPINB3, SLBP, SLC17A7, SLC26A3, SLC39A13, SLC44A2, SLF2, SLITRK6, SMARCB1, SNAI2, SORCS3, SOX11, SPAG16, SPAST, SRI, STK17B, SYT4, TFAP2E, TFRC, TIPIN, TLR5, TMEM106B, TNC, TNFRSF10A, TOR1AIP1, TUBGCP4, USH1C, VPS37A, VPS37B, XPO1, ZNF365, ZW10

Column: NIHMS1554664-supplement-Sup_DataSet_4.xlsx-GO_MDD_AB-Unnamed_17
Genes (137): ACTB, ACTN2, ADAM22, ADAP1, ADCY3, ALKBH1, APOA1, ARHGAP44, ATP5IF1, ATXN1, AVP, BAG5, BAZ1B, BMP5, BRAF, BST1, CACNA2D1, CACYBP, CAPG, CASP8, CASR, CD40, CDC23, CDH1, CHMP7, CLASP2, CNEP1R1, CNMD, CORO1B, CPS1, CPSF7, CRHR1, CTNNB1, CTNNBIP1, CTSH, CYP46A1, DCANP1, DNAI4, DNM1, DNM2, DOCK8, DRD2, DSG2, ELN, FBXW7, FPGS, FZD3, GATA6, GATAD2A, GBF1, GOSR2, GRIK3, HTR1B, HTR2A, HYAL2, IFNG, IGF1, INO80, IRAK3, ISL1, KAT6A, KLF7, LTBR, MAGI3, MAN2B1, MAPK8IP2, MAS1, MEOX2, MNAT1, MRPL43, MT3, NCOA1, NIN, NINJ1, NOS1, NPFF, NR1H2, NSF, OR8K1, OR8U1, OR9I1, OXT, P2RX5, PAFAH1B1, PHF20, PKD2, POLD3, PPP2CA, PPP2R3C, PPP3CC, PRPF19, PSEN1, RANGRF, RASSF1, RHOA, RIF1, RIOK2, RP1, SCN4B, SELENOK, SENP1, SGIP1, SHANK1, SHLD2, SHMT1, SIDT2, SIRT4, SLC1A6, SLC35B3, SLC44A5, SNF8, SNW1, SOAT1, SORL1, SPAST, SPATA19, SPINT1, SSH1, ST6GAL1, STAB2, STAU2, STXBP1, SYT1, TADA2B, TBC1D22B, TBX21, TLR9, TMED2, TNPO1, TP53BP1, TYMP, UBE3C, USH1C, USH2A, UTRN, VAMP8, WNT1

Column: NIHMS1554664-supplement-Sup_DataSet_4.xlsx-GO_MDD_AB-Unnamed_18
Genes (134): ACOD1, ACVRL1, ADGRB2, ADNP2, AFTPH, AKAP8L, ALG1, APRT, ARID4A, ARL8B, ASNS, ATIC, ATXN7L3, AZIN2, B4GALT1, BAX, BBS4, BMP6, CAD, CAPZB, CD81, CHMP4B, CPLX2, CRTAM, CRTC2, CTCF, CYBA, DGAT2, DHODH, DNAJC7, DNM1L, DRD2, FABP3, FBXO9, FCER1G, FCGR2B, FGFR1, FOXP1, FUZ, GABRA1, GBF1, GOLGA5, GOSR1, GUSB, HBEGF, HDAC2, HDAC5, HPCA, HSPA5, HSPA8, IFIH1, IGF1, IKBKB, IPO11, KCNAB2, KCNG1, KDM4C, KIF15, KIF3B, LAMB2, LHCGR, LMX1A, LRP2, LRRK2, LTBP1, MANBA, MAP4, MARK2, MAVS, MECOM, MFF, MITD1, MLH1, MPND, MSMO1, MYCN, MYNN, NDEL1, NGFR, NLRP2, NPHP4, NR2C1, NRXN1, OR4X2, OR5M9, OR9G4, PEX5, PHKB, PIK3CB, PPARGC1A, PRKACB, PSEN1, PTK6, RAB21, RAB3A, RAC2, RANBP9, RAPSN, RFC5, RHOA, RIPOR1, RNF207, RNF216, SCIN, SCN3A, SCN5A, SIDT2, SLC25A19, SLC6A4, SOCS2, SORBS1, SPAST, SSH1, STAT1, STRN, STYK1, TARBP2, TBC1D30, TBXA2R, TGFB2, THBS1, TIFAB, TMED1, TNFRSF10B, TTC17, TWIST1, UNG, VPS37A, VPS37C, WDR5, WDR62, WHRN, WNT8A, XPNPEP1

Column: NIHMS1554664-supplement-Sup_DataSet_4.xlsx-GO_MDD_AB-Unnamed_19
Genes (130): ABCG5, ACHE, ADA2, ADAM15, ADCY8, AKAP9, ALDH1L1, ALG6, AP3M2, APOA5, ARG1, ARL2BP, ATP2B1, AVP, BBS4, BCL9, BLMH, BMP6, BRCA1, BRPF3, CAPZB, CASR, CBFB, CDC34, CDC45, CDH3, CHD7, CHMP4B, CHPF2, CHRNB2, CNNM4, DAG1, DDX18, DEK, DICER1, DNALI1, DNMT3B, DYRK2, DZIP1, ELN, EPHA3, EPS15, EVI5, FKBP1A, GATA6, GCLM, GGA3, GHSR, GNPTAB, GOLGA2, GOPC, GPAT2, GPAT4, HACE1, HCN1, HSP90AB1, HYAL3, IFRD1, IL4, IL4R, KARS1, KCNE2, KDM3A, KDM4A, KIAA0586, KIF1B, KIF2A, LDB1, MAK, MCM3, MED13, MKS1, MMP25, NCKAP1, NECTIN1, NFYC, NR1H4, NR2E1, OR5AP2, OR5B2, PAEP, PAFAH1B1, PDCD10, PDE1C, PEX14, PIAS1, PIAS4, PIH1D1, PIK3C3, PIK3CB, PLEKHB2, PRG3, PTPA, PYCARD, RAB38, RANBP3, RAPGEF3, RPS6KB1, RUFY3, SCN5A, SKP1, SLC18A2, SLC1A1, SLC35D2, SLC44A3, SLC5A5, SLC6A4, SNF8, SNX10, SON, SORCS3, SSH2, ST3GAL4, STXBP1, SYBU, TACR1, TGFB1, TNFRSF8, TOMM22, TOR1AIP2, TRPV4, TTLL7, UCHL1, UNG, USP4, VPS37D, WAC, XAB2, ZNF207, ZNF639

Column: NIHMS1554664-supplement-Sup_DataSet_4.xlsx-GO_MDD_AB-Unnamed_20
Genes (126): ACSL3, ADCY9, APPBP2, ARFGEF1, ARG2, ARSB, B4GALT1, BBS4, BCL6, BMP6, BRAF, CALCOCO1, CCDC88C, CCNA2, CD84, CDKN1B, CHMP4A, CHP1, CNTF, CPLX1, CTDP1, DEF8, DGKI, DNM1L, DZIP1, EGR2, EN1, EP300, EPB41L2, EPHA2, FGF10, FIGNL1, FUT8, GRIN1, GSK3B, GSTP1, HCN1, HIP1, HPN, HRH4, HSP90AB1, HTR2A, IDI1, IFT172, IKBKB, IL2, IL5, IMPDH2, IPO5, ISL1, ITGAV, JADE2, JMJD6, KCNE3, KCNQ2, KDM4C, KDM5B, KIF6, KLHL21, LAMC3, LIG1, LLGL2, LRP6, LRRK2, MAPKAP1, MASP2, MED1, METAP2, MLC1, MPV17L, MTFR1L, MYBL2, NFATC1, NISCH, NKD1, NLRP2, NNAT, OAZ3, OR1Q1, OR8J1, OR9I1, P2RX3, P2RX7, PARD6A, PARK7, PCDHB6, PCLO, PHTF1, PIK3CG, PLEK, PMM1, PPARGC1A, PRTFDC1, PTGS2, PTS, RARB, RARG, RFX2, RHOA, RNF14, RNF7, RP1, SCIN, SH3BP2, SIRT1, SLC1A2, SLC22A1, SLC26A3, SLC28A2, SOS1, SRF, ST8SIA4, STAT5A, STXBP2, SUFU, SUMO1, THOC1, TMC8, TNFRSF19, TNFRSF9, TWIST1, UBR2, UGGT2, USP2, USP36, VPS37C

Column: NIHMS1554664-supplement-Sup_DataSet_4.xlsx-GO_MDD_AB-Unnamed_21
Genes (122): ACADVL, AGO1, AHR, AP1M2, APOC1, ARAP3, ARL8A, ASPM, ATP2C1, BBS4, BCL6, BRAF, BRD1, C1QTNF3, CASR, CCDC88C, CCP110, CD27, CD84, CDC42, CDK6, CDKL3, CHMP1B, CHMP3, CLDN18, CNR1, COL16A1, CROCC, CTNND1, CTSZ, DERL3, DNM1, DOCK3, DYNC2LI1, EDNRB, EGF, FBXO2, FOSB, GDF15, GJB4, GLS, GNAI3, GNAT1, H3-4, HDAC9, HEXB, HPX, ICAM1, IL1B, IL4R, JAK2, KDM3B, KDR, LACRT, LAMA3, LHX2, LRRK2, LTA4H, MAEA, MED13, MOGS, MTAP, NCOA7, NDEL1, NDUFS4, NOS1, NR1H2, NRCAM, NSMF, OR5I1, OR5J2, OR5T1, OR9G4, P4HA2, PCDH12, PHPT1, PICALM, PIEZO1, PPP2R5E, PRKACG, PSEN1, PSME4, PTPRC, QDPR, RAD51, RHOA, RHOQ, RPA2, RPL24, RREB1, SCN4B, SELENON, SETD1A, SLC22A14, SLC25A25, SLC39A13, SLC44A2, SLF1, SLIT2, SMC3, SMPD3, SNAI2, SNAPIN, SPTB, STMN4, SUPT6H, SYNJ1, SYT10, TIMM9, TMED2, TMED5, TYR, UCN, UFL1, UGGT2, UQCRC1, VEGFA, VPS37D, WNK2, XPO1, YTHDC2, ZFYVE19

Column: NIHMS1554664-supplement-Sup_DataSet_4.xlsx-GO_MDD_AB-Unnamed_22
Genes (119): ABHD5, ADRA1A, AKAP9, AKT1, AP3B1, AQP4, ARHGAP9, ASS1, BBC3, BIN3, CDH1, CDH9, CEP152, CNTROB, CSNK2A1, CYLD, CYP2W1, DHX9, DNTT, DRC4, E2F8, EML1, FBXO6, FBXW7, FCN1, FLRT3, FSHR, GABBR2, GART, GBA1, GCG, GNG8, GRIK3, GTPBP1, HSP90AA1, HYAL2, IL26, ISL1, IST1, JPH4, KARS1, KCNE1, KDM4B, LAMC2, LAMTOR1, LNPEP, LPCAT2, MAD2L1BP, MAP1A, MMP2, MRGBP, MSH2, MTA3, MTFR2, NAV3, NCK2, NCKAP1L, NDEL1, NEU2, NFKBIA, NNAT, NPY2R, NSF, OR5AK2, OR5AP2, OR8I2, OSBPL2, OXT, P2RX5, PAFAH1B1, PARP12, PDCD10, PDCD2, PLS1, POLQ, PPARG, PPARGC1A, PPP2R2B, PPP3CA, PRKAR2A, RAB2A, RAB3GAP1, RAE1, RASAL1, RGS9, RHOA, RIOK2, RNF10, RUFY3, SALL1, SCARF1, SDK2, SH3BP1, SIDT2, SIRT1, SLC20A2, SLC22A3, SLC27A1, SMARCB1, SNCA, STX7, TACR1, TCHP, TEX15, TGFBR1, TLR5, TNFRSF11A, TNPO2, TRAK2, TRPV1, TUSC3, UBAP1L, UBR2, VAMP2, WASL, WDR1, WFS1, XRCC3, ZMIZ2

Column: NIHMS1554664-supplement-Sup_DataSet_4.xlsx-GO_MDD_AB-Unnamed_23
Genes (118): ABCG8, ACACB, ACOD1, ADCY5, ADGRL1, AKAP6, AKT3, AP4B1, APOA5, APOBEC3H, ARID4B, BBS4, BIRC3, BSN, CAPN3, CASP8, CAV3, CCDC91, CCSAP, CDK6, CDKN1A, CHMP2A, CHMP4A, CLDN7, CNTNAP2, COG3, COL11A1, CTNNA1, DAP, DLL4, DNAH12, DNPEP, EFS, EHD2, EIF4G1, ELAVL1, ENG, ENO2, FCER1G, FER, FGFR2, FTCD, GRIK2, GRIK5, ICAM1, IER5, IFNG, IL17RC, KCNJ2, KDM3A, KDM6B, KIF14, KIF26A, KMO, LAMB2, LHCGR, LPIN3, LRRK2, LTF, MAVS, MUSTN1, MX1, MYCN, MYO1B, NCKAP1L, NOS2, NSFL1C, NTRK1, NUCB1, NUTF2, OR4C11, OR8H1, OR8J1, OXCT1, PAPPA, PARP9, PCSK9, PFN2, PHF20, PICALM, PKN1, PRKCZ, PTGS2, RAB3A, REEP1, RIF1, RIMS1, RIPOR1, RPA1, RPE65, SEC61B, SIRT2, SLC22A13, SLC25A4, SLC30A3, SLC34A1, SLC6A4, SMARCE1, SNW1, SPAST, SSH1, ST3GAL4, ST3GAL5, ST3GAL6, SUPT20H, TFRC, TNFRSF21, TPX2, TRIM36, TRIM37, TRPV4, USP14, VPS4A, WWTR1, XBP1, ZNF365, ZP4, ZPR1

Column: NIHMS1554664-supplement-Sup_DataSet_4.xlsx-GO_MDD_AB-Unnamed_24
Genes (115): ABL1, ADCY6, AJUBA, AKAP9, ARHGEF5, BCCIP, BCL3, BORCS5, CAPN1, CASP2, CD40, CDCA5, CEBPB, CFAP157, CHMP1B, CHMP2A, CREBL2, CYCS, DRD5, EFNA5, EGFR, ELMO3, ERC1, ERH, EVI5L, F2RL1, FBXL5, FGFR1, FMO4, GH2, GHR, GIPC1, GORASP1, GPR87, GPX1, GRAMD4, GRIK2, GRIN1, GYS2, HAND1, HIP1R, HPCA, HSPA5, HTR1B, HYAL2, INSRR, ITGB1BP1, JADE2, KAT8, KDELR1, KDELR2, KLHL22, KMT2A, KMT2C, KPNB1, MAK, MFF, MMACHC, MTHFD2L, N4BP1, NAV3, NEFH, NFIB, NGFR, NLRC5, NRCAM, NRG1, NSF, NSFL1C, OGDH, OR5T3, OR8H3, OR8U1, P2RX3, P2RX7, PARK7, PARP9, PCNA, PEMT, PEPD, PFN2, PKM, PLA2R1, PTN, PTPRC, PVR, RFC5, RHOA, SAXO6, SCFD1, SCN4B, SCN5A, SEMA3G, SETD6, SLC22A1, SLC28A1, SNAI2, SPTB, SRC, SSH1, ST6GALNAC1, ST6GALNAC5, TAOK1, TBX21, TCP1, TICAM1, TNFRSF14, TNR, TRERF1, UBR2, UBR5, VIL1, VIM, WASF2, WNT8A

Column: NIHMS1554664-supplement-Sup_DataSet_4.xlsx-GO_MDD_AB-Unnamed_25
Genes (112): ACVRL1, ADAMTS16, ADORA2A, AIMP2, APOA2, ATG5, ATP6V1H, AUTS2, AZIN2, B4GALT7, BCL6, BDKRB1, BET1, CCNY, CDC42, CDHR2, CEP72, CEPT1, CHMP1A, CHMP7, CLASP1, CLCN6, CRISP1, CSH1, CYP11B2, CYP1A1, DAG1, DBN1, DICER1, DPEP1, DRD2, FBLN1, FBXO4, GMPR2, GPC1, GSTP1, HACE1, HDAC9, HPS6, IFNG, INS, IPO5, JAK1, KNCN, LAPTM4B, LDLRAP1, LGALS9, LHX2, LIPE, LLGL1, LRRK2, MED1, MLH1, MOGS, MYB, MYO1G, MYOG, NCK2, NDST1, NECTIN1, NLRP1, NNAT, NOS1AP, NR4A1, NR6A1, NRXN1, OPRD1, OR4X2, OR5T1, OR8H2, OR9G1, P2RX7, PANX1, PAPPA2, PIAS1, PIF1, PIH1D1, PML, PPP2R2D, PRLR, PROX1, RACGAP1, RAE1, RANGRF, RASSF1, SCN5A, SIRT2, SLC25A20, SLC25A32, SLC2A1, SLC35B2, SPPL3, STAT2, STRA6, SYNGR1, TAF6, TGFB1, TMSB10, TNFRSF11B, TNFSF13B, TP53BP1, TPP2, TRPM4, TULP1, TYR, URI1, VAV3, VPS35, VRK1, XBP1, ZNF106, ZRANB1

Column: NIHMS1554664-supplement-Sup_DataSet_4.xlsx-GO_MDD_AB-Unnamed_26
Genes (108): ABL1, AGBL2, AHCY, AKAP9, AP2M1, ARID1B, ARID4B, BIN1, BNIP3, C1QTNF4, CCN1, CDON, CHEK1, CHMP3, CLCA1, CTSV, CYP1A2, CYP4F2, DERL2, DMTN, DNM1L, DOT1L, EFNB2, EYS, FBXL2, FDFT1, FGF1, FGF8, GMEB1, GRID1, GRIK5, GRM2, GSS, GUCA1B, HDAC7, HELZ2, HMGCS1, HYAL2, IGLL1, IL5, ING4, IQGAP1, KCNC4, KIF2A, KIFAP3, LAG3, LPIN1, MACO1, MGAT4A, MOXD1, MPPE1, MYOC, NCOA1, NDE1, NDEL1, NPC1, NPM2, NPY2R, NTSR1, OR5AS1, OR5B2, OR5J2, OXT, PARP14, PCBD1, PCDHB2, PHF19, PHPT1, PIK3C2A, PITX3, PKD2, PMM1, PNPT1, PPP2R5B, PRKAR1A, RBSN, RCAN1, RNF19A, RPA2, SCT, SEC23IP, SENP1, SGTA, SHH, SLC24A3, SLC25A42, SLC35A1, SMPD3, SOCS2, SPEF1, SPTBN1, ST3GAL5, STRN3, STX4, SYT1, SYT4, TGFB1, TLR4, TMSB10, TNFRSF10D, TNPO2, TP53, TREH, UNG, VPS29, VPS4A, WNT8B, ZFYVE26

Column: NIHMS1554664-supplement-Sup_DataSet_4.xlsx-GO_MDD_AB-Unnamed_27
Genes (108): ACTN2, AKT1, AP1G1, APOA1, AQP10, ATP1A3, ATXN1L, B4GALT1, BCAR1, BRD8, C20orf173, C2CD3, CARMIL2, CCND1, CD300A, CDADC1, CDH9, CHMP4B, CHP2, CLASP1, CLASP2, CLCA4, CORO1A, CRMP1, CSNK2A2, CTCFL, CUL3, CYP4A11, DCDC2, DEPDC1B, DHODH, DKK1, DNM1, DNMT3B, EPO, EZH1, EZH2, F2R, FBXW5, FNTA, FTO, GBF1, GNAT1, GNPNAT1, GOLGA2, GPX1, HCN4, HES1, HTR2A, IGSF21, IL21, IL4R, INO80, KMT2C, KPNA1, LRP6, LRRK2, MIEF2, MLPH, MYOC, NAGPA, NBN, NCOA2, NECTIN2, NEK2, NFE2L1, NTN1, OR10AG1, OR5D14, OR9I1, PCSK9, PHLDB2, PLOD1, PPP2R2A, PPP4C, PRCP, PRDM6, PTGS2, PTPN2, PTPN23, PURB, REST, RHOJ, RIC1, ROCK2, RPH3A, RUFY3, SEC61B, SFRP5, SIRT2, SLC25A29, SLC29A4, SLC38A2, SLC44A5, SRI, ST6GALNAC5, STAP1, TNFRSF10C, TSHR, TYMS, UNC13D, USP36, VPS25, VPS35, XBP1, XRN1, ZFPM2, ZNF639

Column: NIHMS1554664-supplement-Sup_DataSet_4.xlsx-GO_MDD_AB-Unnamed_28
Genes (103): ABCA12, ALG6, AP2A2, APOB, ARID5B, ARPC2, ATMIN, ATP1A2, BAX, CAMK2D, CAMTA1, CAPZB, CAT, CBL, CCNF, CDC42, CDH17, CDK5R1, CEBPB, CEMIP, CHEK1, CNTF, COL17A1, CREB1, CUL3, CYP26A1, DHODH, DLG1, E2F8, ENPEP, FBXW7, FERMT1, FGF10, FLRT3, GALR1, GLS2, GOSR2, GTSE1, HMG20B, HOOK3, IL17RB, IL27RA, JADE2, KAT2B, KCNAB2, KDM4B, KDM4C, KDR, KIF16B, KIF23, KPNB1, LAMA5, LIN7C, LNX1, MAN1C1, MAP6, MAPT, MSH2, MSTN, MTA3, MYBL2, MYO10, NLRP10, NR2E1, OGFOD1, OR4S2, OR5D18, OR9G4, PCDHB3, PCTP, PKD2, PKHD1, PRKAB1, PRKAR1B, PTK2B, PTN, PTPN11, PTPN23, RAD51, RAP1A, REEP6, RGP1, RIF1, SHMT1, SLC22A4, SLC25A32, SLC2A1, SLC5A5, SOCS3, SPAG5, SRD5A1, SS18, ST3GAL3, STAT1, STMN2, TIRAP, TNFRSF4, TRIP12, UBE2C, VAMP4, VPS4A, XYLT1, ZRANB1

Column: NIHMS1554664-supplement-Sup_DataSet_4.xlsx-GO_MDD_AB-Unnamed_29
Genes (101): AKAP7, ANK2, AP2S1, AP3B1, AP3M1, ASNS, ATF2, BTRC, CAMSAP3, CARM1, CAV3, CCNC, CEACAM1, CEP19, CETP, CLIP3, CLRN1, CPEB3, CPS1, CTSC, CYBA, DENND1A, DLL4, DONSON, DPEP3, DRD5, EPHB2, FGFR2, FLT3, GATA3, GPI, GSK3B, HDAC7, HMGB1, HNRNPD, IDUA, IFNG, IL4R, IQGAP2, IRS2, JPH1, KANSL3, KDM1B, KDM2B, KLF5, LPGAT1, LRRK2, MEF2C, MMS19, MTHFR, MUL1, MYOM2, NME4, NUCB1, OR52W1, OR5AP2, OR9Q1, OVOL1, P2RX6, PCDHB6, PDC, PGC, PIK3C3, PIK3CG, PIK3R1, PLS1, POLB, PPP2R2D, PRDM12, PRNP, PTGS2, PTPN23, PTPN6, RAB11FIP3, RASGRP1, RGCC, RHOC, RIOK2, RPA1, RPN2, SIRT4, SLC33A1, SLC44A3, SMARCA4, SOCS1, SPI1, STRIP1, STXBP1, SUFU, TAPT1, TGFB1, TMED10, TMF1, TMIGD3, TNFRSF13C, TNFRSF18, TNR, TP63, TSNAX, TSPAN17, XRCC3

Column: NIHMS1554664-supplement-Sup_DataSet_4.xlsx-GO_MDD_AB-Unnamed_30
Genes (103): ACAT1, ADAM30, ALG2, ALKBH3, ARHGAP35, ATP1A3, BCL6, BTBD8, C1QTNF3, CACNA1C, CALD1, CAPG, CAPZB, CCND3, CDC42, CDK5RAP3, CFAP20, CHMP2B, CHRNB2, CLIP3, CNTROB, CYP4F2, DCAF6, DHFR2, DKK3, DNM2, DNMT1, EIF4G1, ERCC8, EYA2, EZH1, FAM110C, FBXO39, FES, FMNL2, FOLR1, FSHR, GIPC1, GNGT1, GRM1, GTSE1, IGSF9B, IL12RB1, IL1RAP, IMPDH1, IRGM, ITGB1BP1, KCNQ1, KHDRBS2, KMO, LIF, LPCAT1, MAPK3, MARCHF5, METTL22, MIPEP, MPDU1, MT3, MTAP, MUSTN1, NEURL1, NEUROG1, NOS1, NPEPPS, NR2F1, NRP2, OR4B1, OR5W2, OR8J1, PARD3, PKD2, PKM, POLE4, PTPRC, RAB38, RAD51D, RB1CC1, RCAN2, RPS16, RTTN, SLC10A4, SLC25A33, SLC6A4, SMC3, SNCA, SORT1, SPAG5, SPART, SPIDR, SSH3, STAR, STARD13, TERF2, TFAP4, TGFB1, TM7SF3, TNFRSF25, TUBG2, TUBGCP6, TWIST1, UBXN2A, UNC13D, XBP1

Column: NIHMS1554664-supplement-Sup_DataSet_4.xlsx-GO_MDD_AB-Unnamed_31
Genes (99): ACACB, ACSL3, AGBL4, AIPL1, ALG5, ANK3, ANXA1, AP2A1, APOBEC1, ARL4C, ARSA, ATP2B4, BCAT2, BLM, C10orf71, CAPG, CAV1, CDC73, CDH7, CHMP2A, CTNNA1, CUL1, CYLD, DLG1, DPP9, DR1, DRD2, DSTN, EPB41, EPO, FBP2, FBXL7, FCRL3, FLRT3, GCLM, GHRL, GPAT4, GTSE1, HAP1, HAVCR2, HDAC4, HR, IL1B, IPO5, ITGA5, JPH2, KDM4A, KEAP1, KNTC1, MAN1A1, MAP2, MBP, MRGPRX2, MTIF2, MTOR, MYB, NDE1, NEDD4L, NLRC4, NTRK2, OPA1, OPRD1, OR11H6, OR56A1, OR5T3, OR8D1, OTUB1, OXCT1, P2RX3, P3H2, PCNA, PDCL3, PIPOX, PPRC1, PRKAR2A, PTGIS, PYCARD, PYGL, QKI, RAB3A, RAMP3, RASIP1, RPS6KB1, SCYL2, SLAIN2, SLC29A2, SMO, SREBF2, STXBP2, SULT2B1, SUPT6H, TBC1D2, TGFBR3, TNFRSF6B, TNR, USP2, XBP1, ZFPM1, ZNF304

Column: NIHMS1554664-supplement-Sup_DataSet_4.xlsx-GO_MDD_AB-Unnamed_32
Genes (96): ACVR1, AGA, AICDA, ALKBH5, ANAPC4, AP1G2, APOA2, APOC2, ASAP1, BET1, BLOC1S2, BLTP1, C20orf173, CACNA2D1, CAP1, CASR, CD320, CD36, CDK14, CDKN1A, CEP135, CHMP1A, CIB1, CIBAR1, CLASP1, CLASP2, COL1A1, CTNNA1, CYLD, DGKD, DPYSL3, EPHA3, EPHA4, EPHB2, ERGIC1, ERRFI1, FCN1, FGF10, FIS1, FOSB, FOXA2, FOXO3, HMOX1, HPS4, IGSF21, IL1B, IL2, IL4R, IL6ST, KARS1, KLF4, LAMP5, MRPL28, MYT1L, NGFR, NLRP1, NSD2, NUDT16L1, OR4K17, OR5H14, OR9G1, ORC3, P2RX3, P2RY13, PCDHB4, PCM1, PIGH, POLR1F, PPARGC1B, RACGAP1, RIOX2, RIPK2, RNPEPL1, RTF1, SAG, SAXO6, SCD, SCN1B, SHMT2, SIRPG, SIRT2, SLC1A7, SLC2A13, SLC35A4, SNW1, SPAG5, SPI1, ST6GALNAC4, STAT3, STYX, SUPT7L, TRIM63, TWF2, UBE2K, VPS26A, VPS36
